Paper: PMC3568008
Source: Rummagene, which extracts columns of genes from supplementary tables. Genes are given as human symbols even where the study used another organism, and not in the table's order.

Column: 1741-7015-11-9.nxml--Unnamed_0
Caption: morbidity and mortality. The disease related mortality is mainly driven by internal organ involvement [**2**]  Selected genes associated with various SSc disease manifestations based on case- case comparisonsCTGFHGFHLA-DRB1*04:07HLA-DRB1*13:04IL23RIRAK1IRF5KCNA5MMP-12SP-BTLR2TNFAIP3UPAR
Genes (9): TNFSF4, PTPN22, BANK1, CD247, BLK, STAT4, IRF5, MIF, CD226

Column: 1741-7015-11-9.nxml--Gene
Genes (11): IL23R, CCN2, IRF5, MMP12, IRAK1, HGF, TNFAIP3, KCNA5, SFTPB, PLAUR, TLR2
